Source: Rummagene, which extracts columns of genes from supplementary tables. Genes are given as human symbols even where the study used another organism, and not in the table's order.

Genes (33): PIK3R1, PRKCE, PLCG1, PARD6B, PIK3R2, PARD3, FGFR4, RRAS, PTPN11, PIK3C3, TSC2, PARD6G, PRKCB, MAP3K5, RRAS2, EGFR, PIK3R4, PIK3C2A, CCNE1, ITGB4, ATM, PIK3C2G, MMP2, PIK3CA, GSK3A, PRKCQ, KRAS, PIK3CG, PRKD1, ITGB3, FOXO1, HRAS, PRKCD
Column: srep38347-s2.xls-Tbl3_Enriched_pathways_genes-Unnamed_1
Caption: Supplelmentary Tables 1–5

Genes (25): ATM, ITPR2, MAPK3, RPS6KB1, PIK3CA, PIK3CG, PIK3R2, STAT3, PIK3R1, MAP2K7, PIK3C2A, ITPR1, ITPR3, SRC, PLCG1, HRAS, MAPK12, PIK3C2G, JAK1, PIK3C3, PIK3R4, EGFR, MTOR, PTPN11, FGFR4
Column: srep38347-s2.xls-Tbl3_Enriched_pathways_genes-Unnamed_2
Caption: Supplelmentary Tables 1–5

Genes (31): PTPN11, PIK3CG, PIK3C3, MAPK12, PIK3R1, RRAS, NCK1, PIK3CA, MTOR, KRAS, PLCG1, PRKCB, PRKD1, FOXO1, ATM, PRKCD, PIK3C2G, MAPK3, EGFR, PIK3R4, NRG4, RRAS2, PRKCQ, HRAS, FGFR4, PAK4, PRKCE, PIK3R2, PIK3C2A, NCK2, RPS6KB1
Column: srep38347-s2.xls-Tbl3_Enriched_pathways_genes-Unnamed_3
Caption: Supplelmentary Tables 1–5

Genes (52): FZD10, SOX18, WNT2B, WNT10A, ACVR1C, RARG, BCL9, DKK4, PPARD, MAP4K1, WIF1, DVL2, SOX4, PPM1L, WNT10B, CDH3, TCF3, PPP2R1A, SOX9, NR5A2, DVL3, TGFBR3, SOX5, APC, UBB, AXIN2, LRP1, PPP2R5B, WNT2, MYC, LEF1, GSK3A, DVL1, CSNK1D, CDKN2A, DKK3, PPP2R2C, ACVR1B, SOX13, CSNK1A1, POU5F1, PPP2R2B, LRP6, SRC, FZD5, APPL1, TCF7L1, SOX12, SFRP4, SMO, CSNK1E, PPP2R3B
Column: srep38347-s2.xls-Tbl3_Enriched_pathways_genes-Unnamed_4
Caption: Supplelmentary Tables 1–5

Paper: PMC5133573
